Gene lists read by software from the paper's tables and supplementary files (Rummagene). Names were converted to human gene symbols, whatever the organism studied; row order is not kept.

Genes (423): ABCB1, ABCC2, ABI3, ADSS2, AFDN, AGO2, AHI1, AKAP17A, ALKBH1, ANGEL2, ANKRD54, ARHGEF3, ARHGEF7, ARL2BP, ARSD, ASNS, ATAD5, ATG2B, ATOX1, ATP23, ATP5MC3, ATP5MF, ATP6V0A2, ATP6V1F, ATRIP, AURKC, BAHD1, BATF3, BDH2, BLMH, BLVRA, BMAL1, BMERB1, BMP2, BPGM, BUB3, C17orf75, C1S, C6orf136, CARD16, CARNMT1, CASP1, CASP2, CASP8, CASZ1, CBLB, CCDC157, CCDC93, CCR10, CD247, CD300C, CD3G, CD8A, CDC34, CDK2, CEBPD, CEMIP2, CENPE, CEP97, CFD, CHCHD5, CHD2, CHD8, CHEK1, CHRNB1, CIAO1, CILK1, CLIC1, CLIP4, CMTM3, CNOT4, CNOT6L, CNPY4, COG3, COL6A2, COPRS, CORO2A, CRABP2, CRIP1, CRISPLD2, CRYBG1, CSF2RB, CSTF2, CTSZ, CXXC5, CYP1A1, CYP1B1, CYSTM1, DAD1, DBR1, DDB2, DERL2, DEXI, DGKQ, DHX38, DIP2A, DKC1, DLG3, DNAJC5B, DNAJC9, DPM3, DUSP14, DUSP23, EED, EIF2B5, EIF2S3, ELP1, EMP3, ENC1, ENHO, EOLA2, EPG5, ERG28, ERP29, ETFDH, ETHE1, ETS1, EVA1B, EXO5, EXOG, FAM169A, FAM53B, FAM89B, FBXO25, FBXO32, FBXO38, FBXO7, FCER1G, FCGR1A, FCGR2A, FKBP11, FLVCR1, FOLR2, FPR2, FSCN3, FUOM, FYN, FZD6, G0S2, GABARAP, GADD45GIP1, GALR2, GAN, GFI1, GMCL1, GMNN, GNGT2, GNRH1, GPR35, GPR84, GRM2, GSPT1, GSTP1, GUCA1B, GZF1, HABP4, HARS2, HEATR9, HELLS, HERC1, HIC1, HLX, HNRNPH1, HOXA5, IARS1, ICE1, IFITM3, IGSF6, IMMT, INO80D, INTS2, IREB2, ISCU, ITK, IWS1, JADE2, KANSL1, KANSL2, KANSL3, KDM3B, KLHL21, KPNA1, KRABD5, KRTCAP3, LAIR1, LASP1NB, LCN12, LETMD1, LGALS1, LGALS2, LGALS3, LILRA2, LILRB4, LMTK2, LNPEP, LPIN1, LPIN2, LRG1, LRMDA, LSS, LST1, LY6G5C, LYL1, LYZ, MAGEE1, MARCKSL1, MCAM, MCCC2, MCEMP1, MCM6, MCOLN2, MECP2, MED11, MEST, MICOS13, MISP3, MRAS, MRPL10, MRPL11, MRPL53, MRPL54, MSC, MSRB2, MTA2, MTFMT, MTMR1, MVB12B, MYL6, MYO6, MYOF, NAP1L4, NCAPH, NCF1, NCF4, NDUFAF5, NICOL1, NINJ1, NKTR, NOP10, NR2C2, NR2C2AP, NRF1, NRSN2, NUP133, NUTF2, NUTM2A, NUTM2B, NUTM2D, ODAD3, OPTN, ORAI3, ORMDL2, OTUD7B, OVGP1, P2RY2, P2RY8, PANK4, PATL2, PBLD, PBX4, PCGF6, PDE3B, PDGFC, PEA15, PER3, PFN2, PGBD1, PHLPP2, PIK3R1, PIK3R4, PIP4K2C, PIWIL4, PLAAT3, PLCD1, PLEKHA2, PLEKHO1, PNPLA4, POFUT4, POLE3, POLR2L, POLR3E, POU2F1, PPP1R14A, PPP1R14B, PPP1R16B, PPP2R2D, PPP2R5C, PRDX5, PRKCH, PRRG4, PSENEN, PTCH1, PUDP, PYCARD, RAB13, RAB20, RASGRP1, RBBP5, RBM44, RC3H2, RDH10, REELD1, RHBDL1, RHOBTB1, RILP, RMC1, RNF115, RNF227, RNF25, RPS26, RPS4X, RPUSD2, RRAS, RRP1B, RTCA, S100A6, S1PR2, SAAL1, SACK1D, SAP30L, SDAD1, SDCBP2, SERF2, SERPINB10, SERPINB2, SFMBT1, SLC15A4, SLC33A1, SLC39A4, SLC40A1, SLC45A3, SMIM5, SMOX, SNIP1, SNRNP25, SOCS3, SPOCD1, SPOCK2, SPRING1, SPRY2, SQOR, SRP54, STARD7, STK4, STMN3, SUPV3L1, SYTL2, SYTL3, TAF1, TAP2, TBCE, TBCEL, TCP1, TEF, TEN1, TFDP2, TGDS, THG1L, THSD1, TIMM10, TLK2, TMED6, TMEM181, TMEM191B, TMEM256, TMEM263, TMEM41B, TMEM51, TMEM62, TMSB10, TNNT1, TOGARAM1, TOGARAM2, TP53, TPGS1, TPPP3, TPRA1, TRIP11, TRMU, TRNP1, TSEN54, TSHZ1, TSPO, TST, TYROBP, UBFD1, UBR2, UBR7, UNC119B, UNC5CL, UPK3B, UQCC5, UQCR10, UQCR11, URB2, USP24, USP27X, USP47, VAMP5, VKORC1, WDCP, WDR25, WHRN, WNT10B, YES1, YPEL1, ZBTB35, ZBTB38, ZC3H8, ZC3HAV1, ZFAND4, ZG16B, ZNF212, ZNF286A, ZNF461, ZNF593, ZNF596, ZNF792, ZNF827, ZNF875, ZNHIT6, ZRSR2, ZWILCH
Column: mmc2.xlsx-S1-Table_S1_Regression_analysis_results_for_the_markers_of_poor_and_good_sleep_quality

Genes (16): ARSD, BDH2, CSTF2, EVA1B, GMNN, GNRH1, IREB2, LPIN1, LRG1, MCOLN2, MRPL53, PER3, PNPLA4, PPP1R14B, SMIM5, TPPP3
Column: mmc3.xlsx-S4-Unnamed_1

Genes (13): ATP23, BLVRA, CRISPLD2, CYSTM1, DBR1, FCGR1A, FCGR2A, GUCA1B, LYL1, PFN2, SQOR, TBCE, TMED6
Column: mmc4.xlsx-S3-Unnamed_1; mmc5.xlsx-Sheet1-Unnamed_1

Paper: PMC11408026
